Gene lists read by software from the paper's tables and supplementary files (Rummagene). Names were converted to human gene symbols, whatever the organism studied; row order is not kept.

Genes (11): NEK1, NEK10, NEK11, NEK2, NEK3, NEK4, NEK5, NEK6, NEK7, NEK8, NEK9
Column: jcav15p3154.nxml-Table_3-Gene_symbol

Genes (28): C3AR1, CCR7, CCR8, CD163, CD1C, CD2, CD3E, CD79A, CD8B, CSF1R, CTLA4, DCX, GATA3, GZMA, HAVCR2, IFNG, IL17A, IL21, KIR2DS4, LAG3, MS4A1, NRP1, SIGLEC5, STAT1, STAT4, STAT5A, STAT5B, VSIG4
Column: jcav15p3154.nxml-Table_4A-Unnamed_0

Genes (27): C3AR1, CCR7, CCR8, CD163, CD1C, CD2, CD3E, CD79A, CD8B, CSF1R, CTLA4, DCX, GATA3, GZMA, HAVCR2, IFNG, IL17A, IL21, KIR2DS4, MS4A1, NRP1, SIGLEC5, STAT1, STAT4, STAT5A, STAT5B, VSIG4
Column: jcav15p3154.nxml-Table_4B-Unnamed_0

Genes (181): A4GNT, ABCA8, ABI3BP, ACKR1, ACTG2, ADAM33, ADAMTSL3, ADCY5, ADCYAP1, ADH1B, ADH1C, ADRA2A, ADRB2, AFF3, AKR1B10, ALDH3A1, AMPD1, ANGPTL1, ANXA10, ATP13A4, ATP1A2, AXDND1, B3GNT6, BCAS1, BLK, BPIFB1, C1QTNF7, C7, CA2, CADM3, CAPN6, CASQ2, CCL14, CCL19, CD1C, CD22, CD79A, CHGA, CHRDL1, CHRDL2, CILP, CLDN18, CNN1, CNTN1, COL9A3, CPA3, CPS1, CR2, CTNND2, CTSE, CXCL17, CYP1B1, CYP2C18, CYP4B1, DES, DLX3, DMBT1, ECRG4, ENTREP1, EYA2, FAM177B, FCER1A, FCER2, FCGBP, FCRL1, FCRL2, FCRL5, FCRLA, FDCSP, FER1L6, FGB, FLNC, FMO2, GABRP, GAD1, GAPT, GC, GCNT4, GFRA1, GKN1, GKN2, GNAO1, GP2, GREM2, GSTA1, HHIP, HOXC13, HOXD13, HSPB6, HSPB7, IGF1, IGF2BP1, ITGA8, JCHAIN, KCNE2, KCNJ15, KCNMA1, KIAA0408, LGALS9B, LGALS9C, LIPF, LMOD1, LRP2, LTF, LYPD2, LYZ, MADCAM1, MAL, MAMDC2, MEOX1, MLXIPL, MMRN1, MS4A1, MS4A2, MSMB, MUC2, MUC6, MUCL3, MUSK, MYH11, MYOC, MYOCD, NEXMIF, NGFR, NOTUM, NOX1, NTN1, OGN, PGA3, PGA4, PGC, PGM5, PI16, PIGR, PIK3C2G, PLN, POU2AF1, PRIMA1, PROX1, PSCA, PTGDS, PTGIS, RGMA, RIMS1, RSPO1, RSPO2, SCARA5, SCN7A, SCNN1B, SCRG1, SELP, SERPINB7, SFRP1, SGCA, SHISA3, SIGLEC6, SLC13A2, SLC35D3, SLC4A4, SLC6A19, SLC9A4, SOX21, SYNPO2, TCEAL2, TENM2, TFF1, TFF2, THBS4, TMEM100, TNFRSF13B, TPSAB1, TPSB2, TYRP1, UGT1A10, UPK1B, VIPR2, VSIG1, VSIG2, WNT11, WSCD2, ZBTB16
Column: jcav15p3154s2.xlsx-1_0_05-Gene

Paper: PMC11064251
